Gene lists read by software from the paper's tables and supplementary files (Rummagene). Names were converted to human gene symbols, whatever the organism studied; row order is not kept.

Genes (1229): A1BG, A3GALT2, A4GNT, AADACL4, AARD, ABCC1, ABCC12, ABHD16B, ABI3, ABRA, ACAN, ACOXL, ACR, ACSBG2, ACSM2B, ADAM11, ADAM33, ADCY9, ADGRL4, ADH5, ADRA2C, AFG3L2, AGAP2, AGAP5, AGO4, AHSP, AK1, AKR1B1, AKR1C2, ALAS1, ALDH18A1, ALG1, ALKAL1, ALKAL2, ALPG, ALS2CL, AMER3, AMOTL2, AMY2A, AMZ1, ANK2, ANK3, ANKRD30B, ANKRD36B, ANKRD36C, ANKRD39, ANKRD65, ANKRD9, ANKS1B, ANKS6, ANO10, ANO9, ANP32A, ANTXRL, ANXA3, AOAH, AP1AR, AP3D1, AP5S1, APCDD1, APMAP, APOA5, APOB, APOBEC3C, APOBEC3H, AQP7, ARC, ARFRP1, ARGFX, ARHGAP11B, ARHGAP27, ARHGEF1, ARHGEF10L, ARHGEF28, ARL10, ARMC12, ARPC3, ARRDC4, ASAP1, ASB15, ASB8, ASCL2, ASIP, ASPN, ATAD3B, ATCAY, ATF7IP2, ATP13A3, ATP2A1, ATP2A2, ATP2B1, ATP5MK, ATP5PD, ATP6V1C1, ATP6V1D, ATP6V1F, ATP6V1G1, ATP6V1H, ATP8B3, ATXN7L3B, B3GALNT2, B3GNT5, BBC3, BBS4, BBS7, BCAR1, BCL7A, BEND7, BET1L, BICD2, BLOC1S6, BLTP3A, BMAL1, BOP1, BORCS7, BPNT1, BRINP3, BSG, BSPH1, BTN3A1, BZW1, C11orf24, C14orf119, C16orf89, C17orf58, C1GALT1C1L, C1QA, C1QC, C1QTNF5, C1orf167, C22orf15, C2CD4B, C2orf69, C3orf22, C5orf34, C8orf89, C9orf78, CA3, CABIN1, CAMK2A, CAMK2N1, CAMSAP1, CASP8, CATSPER4, CAVIN1, CBFA2T3, CCDC112, CCDC116, CCDC117, CCDC124, CCDC127, CCDC185, CCDC190, CCDC196, CCDC25, CCDC32, CCDC42, CCDC89, CCIN, CCL1, CCL26, CCL3, CCL7, CCNJL, CCNO, CCP110, CD151, CD164, CD209, CD22, CD300A, CD70, CD79A, CD82, CDC42BPG, CDC42EP4, CDCP2, CDHR5, CDK2AP2, CDKN2B, CDRT15L2, CDRT4, CDS2, CDYL, CEACAM18, CEACAM3, CEND1, CEP120, CEP97, CERS1, CES3, CFAP184, CFAP221, CFAP54, CFAP91, CFL2, CHCHD2, CHCHD5, CHDH, CHEK1, CHERP, CHRND, CIMAP2, CIMIP4, CIMIP6, CLCNKA, CLDN19, CLEC1A, CLEC3B, CLEC4F, CLMB, CLPX, CLRN1, CLSTN3, CMTR2, CMYA5, CNDP1, CNGB1, CNKSR1, CNTN1, COG2, COL1A2, COL27A1, COL6A2, COL8A2, COLGALT1, COPS7A, COQ10B, COX6A2, COX6C, CPA4, CPN2, CPPED1, CRACR2B, CRCP, CRYBA1, CRYGB, CSDC2, CSH1, CSMD1, CSN2, CSRP3, CSTA, CTSD, CTSH, CUZD1, CX3CL1, CXCL16, CXCL17, CYC1, CYP17A1, CYP2A7, CYP2D7, CYP2S1, CYP4A22, CYP4F11, CYP4X1, CYP4Z1, CYP51A1, CYP8B1, CYYR1, DAGLB, DAPK1, DAZAP1, DAZL, DBH, DCAF5, DCC, DCTN3, DEAF1, DEFA3, DEFB110, DEFB136, DENND5A, DENND6B, DES, DFFB, DGKZ, DGUOK, DHRS4, DHX37, DIP2B, DLGAP5, DLL3, DMBT1, DMTF1, DMXL2, DNAJB12, DNAJC18, DNAJC28, DNAJC9, DNM2, DNTTIP2, DOCK2, DOCK6, DOK7, DPF2, DRC11, DRGX, DSN1, DTX1, DUSP22, DVL3, DYNLT2B, EBI3, ECE1, ECEL1, ECH1, EFHD1, EFHD2, EFNA4, EGLN1, EHBP1L1, EHD4, EIF2S1, EIF3F, EIF3G, EIF4EBP1, EIF5, ELOF1, ELOVL5, ELSPBP1, EMC3, EP300, EPB41L4B, EPHA10, EPHB3, EPS15L1, EPS8L1, EPS8L2, ERCC3, ERICH3, ERLEC1, ERLIN1, ERP29, ERVV-2, ESAM, ESYT2, ETV1, EXOC3, EXOSC6, FAABTP, FAM149A, FAM161A, FAM163B, FAM171B, FAM187A, FAM20B, FAM216A, FAM43B, FAM89B, FANCC, FANCG, FAU, FBN2, FBXO28, FBXO39, FBXO5, FCAR, FCER2, FCN3, FFAR2, FGF1, FGF4, FGFR3, FILIP1, FILIP1L, FKBP7, FNDC10, FNTB, FOXD1, FOXD2, FOXE3, FOXN1, FOXRED2, FPGT-TNNI3K, FPR3, FRAT1, FREM1, FRG2B, FST, FSTL4, FUT3, FYN, FZD10, FZD6, FZD9, GAB4, GAL3ST2, GALNT12, GALR1, GALR3, GARIN3, GAS2L3, GATAD2A, GBA2, GCAT, GCHFR, GGPS1, GIP, GJA5, GLI1, GLP1R, GLT6D1, GLYATL1B, GNAI1, GNB3, GNGT2, GNLY, GOLGA6C, GP6, GPATCH2L, GPATCH3, GPC1, GPN2, GPN3, GPR148, GPR180, GPR39, GPR83, GPR84, GPRIN1, GPSM2, GRAMD2A, GRAMD2B, GRAMD4, GRHL1, GRHPR, GRIN2B, GRIN2C, GRIN2D, GRM3, GSDMC, GSDMD, GSTT4, GUCA2B, GYG1, GYPA, H1-0, H1-2, H2AC6, H2BC18, H3C13, HACL2, HAP1, HARS2, HAUS2, HCST, HDAC1, HDAC5, HDHD2, HEATR6, HERC6, HERPUD2, HFM1, HIGD2B, HKDC1, HLA-C, HLA-DQA2, HMOX2, HNRNPA0, HNRNPA1L2, HNRNPH3, HOXA10, HOXA11, HOXC10, HP, HPS4, HPX, HSD11B1L, HSD17B14, HSF1, HSPA4, HSPB6, HSPB7, HSPG2, HTR6, IARS2, IFNAR2, IFNGR1, IFNL2, IFT20, IGF1, IGFBP4, IGFBP6, IGFL3, IGIP, IGSF11, IL12B, IL17RA, IL17RB, IL36A, IL6R, INCA1, ING5, INHBE, INPP5E, IP6K1, IQCF1, IQSEC3, IRF2BP1, IRF4, IRF7, IRGQ, IRS1, IRX2, ISLR, ITGA3, ITGA7, ITGA8, JAKMIP2, JHY, JPT2, JUN, KANSL1, KCNA2, KCNC2, KCNG4, KCNIP1, KCNK15, KCNN4, KCNQ1, KCNS3, KDELR1, KDELR3, KIAA0930, KIAA1143, KIAA1191, KIF1C, KIR2DL1, KIR2DL3, KIRREL2, KLF10, KLHDC2, KLHL1, KLHL10, KLHL29, KLHL38, KLK9, KPLCE, KRABD1, KRAS, KRT10, KRT13, KRT15, KRT23, KRT38, KRTAP19-2, KRTAP19-3, KRTAP5-10, KRTCAP3, L3MBTL1, LAMP1, LAMTOR5, LCE2D, LCE4A, LDB3, LEMD2, LETMD1, LHB, LILRA5, LIPA, LMBR1L, LMBRD1, LMOD2, LMTK1, LPCAT3, LRPPRC, LRRC19, LRRC23, LRRC32, LRRC37A, LRRC40, LRRC4B, LRRC57, LRRFIP2, LRRTM1, LSG1, LTAP1, LTBP2, LY6H, LYG1, LYZL1, LZTS2, MAB21L3, MAF1, MAFF, MAMDC4, MANBAL, MAP1LC3B2, MAP1LC3C, MAP3K6, MAP4, MAPK8, MAPK9, MAPKAPK2, MAPRE1, MARF1, MBD2, MBD3L1, MBTD1, MBTPS1, MCAT, MCCC1, MCL1, MECR, MEGF8, MEI1, MELK, MELTF, METTL21A, MFAP3L, MFNG, MIER3, MIIP, MINAR1, MIXL1, MMP16, MMP28, MOB1A, MOB3C, MON1B, MPO, MROH7, MRPL15, MRPL39, MRPL42, MRPL45, MRPL49, MRPS14, MRPS16, MRPS27, MS4A6E, MSANTD1, MSH2, MSMP, MSTN, MT2A, MT3, MTA1, MTHFD2L, MUC21, MUC7, MUCL1, MYO18A, N4BP1, N4BP2L2, NAA20, NAT14, NBPF3, NCAPH2, NCOA4, NEBL, NEIL2, NELL2, NETO1, NFATC4, NHLH2, NHLRC4, NICOL1, NIF3L1, NIPA1, NIPSNAP2, NKD2, NKX2-8, NKX3-2, NLRP3, NLRP7, NMD3, NMRAL1, NPHS1, NPIPB11, NR1D1, NR2F2, NR3C1, NRDC, NSFL1C, NT5C1A, NTSR1, NUP107, NXPE4, OAS2, OAZ2, OCM, ODAM, OGA, OPN4, OPRD1, OPTC, OR10H1, OR10K2, OR10P1, OR1M1, OR2AG1, OR2C1, OR2F1, OR2L3, OR2T12, OR2T8, OR4C11, OR4C13, OR4C16, OR4C46, OR4D10, OR4D11, OR4D6, OR4D9, OR4E2, OR4P4, OR4Q3, OR4S2, OR4X2, OR51B2, OR51F2, OR51I2, OR51L1, OR52D1, OR52E6, OR52N2, OR52N5, OR52R1, OR56A3, OR5A2, OR5I1, OR5M9, OR5P3, OR6B1, OR6C74, OR6C76, OR6T1, OR8B2, OR8B3, OR9A2, OS9, OSBPL5, OSGIN2, OTOP3, OVOL3, OXA1L, OXR1, P2RX3, P2RX4, P2RY11, P2RY14, P3R3URF-PIK3R3, P4HA2, PA2G4, PABPC1L, PAFAH1B2, PAN2, PANO1, PANX3, PARP6, PAX5, PAX9, PBLD, PCDH10, PCED1A, PCIF1, PCK1, PCP2, PDCD11, PDCD2, PDCL3, PDE4C, PDGFRB, PELI2, PERM1, PES1, PET100, PEX13, PEX5, PF4, PGA3, PGC, PGS1, PHKG2, PHLDB1, PHTF1, PI16, PI4KA, PIAS3, PIGK, PIGQ, PIK3R1, PIK3R2, PIN1, PIP4K2A, PIP4K2B, PIP5K1C, PITPNM1, PLA2G2D, PLAT, PLBD2, PLEKHA3, PLEKHF2, PLEKHM1, PLET1, PLIN2, PLPP1, PLPPR4, PLSCR3, PNMA2, PNMT, PNN, POGLUT1, POGLUT3, POLB, POLDIP2, POLR1A, POLR1F, POLR2I, POLR2L, POR, POU2F3, PPFIA2, PPID, PPIG, PPP1CB, PPP1R12C, PPP1R14C, PPP1R14D, PPP2R1A, PPP2R5A, PPP2R5C, PPTC7, PRAMEF12, PRKCZ, PRMT1, PRODH2, PROSER3, PRPF8, PRPSAP2, PRSS27, PRSS50, PRSS56, PRTG, PSME3IP1, PTCH2, PTCRA, PTDSS2, PTGDR2, PTH1R, PTPRU, PYCARD, PYCR2, PYGL, PYGM, QSOX2, RAB11A, RAB11FIP2, RAB8A, RAD51, RAET1E, RAG1, RAPSN, RARRES2, RASAL3, RBM19, RBP5, RBP7, RBPMS, RBSN, RBX1, RCBTB1, RETN, RETREG1, RFC2, RGP1, RGS8, RHOU, RMDN3, RMP64, RNF112, RNF122, RNF130, RNF135, RNF207, RNF213, RNF26, RNF39, RNF8, RNPC3, RPA3, RPL13, RPL18A, RPL22, RPL6, RPL9, RPRD1A, RPS13, RPS23, RPS6, RPS9, RPSA, RPUSD2, RRM2, RRS1, RSBN1L, RTN3, RTN4R, RTP3, RUBCNL, RUNX1T1, RXFP4, S100A12, SALL3, SALL4, SAMSN1, SARDH, SARM1, SBDS, SCAI, SCARB1, SCGB1D2, SCIMP, SCN10A, SDAD1, SDHA, SDK2, SEBOX, SEC16A, SEC23IP, SEC61G, SECISBP2, SEMA4C, SERINC5, SERPINB4, SERPINB9, SERPINF2, SERTAD3, SFI1, SFPQ, SFTPC, SH3BP5L, SHARPIN, SHISA4, SHMT2, SIGIRR, SIGLEC14, SLC16A12, SLC1A5, SLC25A22, SLC25A36, SLC2A2, SLC2A6, SLC30A3, SLC35E1, SLC38A10, SLC39A11, SLC44A3, SLC52A3, SLC6A7, SLCO1B1, SLIT1, SLITRK5, SMARCAL1, SMCR8, SMIM43, SMO, SMOC2, SMPD1, SMURF1, SNAP29, SNAPIN, SNPH, SNRPC, SNTA1, SNX8, SOCS1, SOS2, SOX13, SOX21, SP9, SPAG4, SPATA19, SPATA31D3, SPINT1, SPIRE2, SPMAP2, SPMIP8, SPN, SPON2, SPPL2A, SPPL3, SQOR, SRCAP, SRD5A2, SRMS, SRRD, SRSF12, SSC5D, SSR3, SSRP1, SSTR1, SSTR3, ST3GAL5, STAB1, STAR, STEAP1B, STPG2, STRADA, STT3A, STX2, STXBP2, STYX, SULF1, SULT1E1, SUMO4, SV2A, SYNGR1, TAAR9, TADA2B, TAFA5, TAGLN2, TAOK2, TARS2, TAS2R19, TAS2R31, TAS2R39, TASOR2, TAT, TBC1D28, TBCB, TBCD, TCAP, TCF19, TEKTIP1, TENT4B, TEX55, TFB1M, TFRC, TGDS, THAP1, THAP4, THEM5, THNSL2, THOC1, THPO, THUMPD2, TICAM1, TICRR, TIPE3, TIPIN, TLCD4, TLX1, TM2D1, TM4SF1, TM7SF2, TMC6, TMC8, TMED1, TMED9, TMEM116, TMEM125, TMEM151A, TMEM160, TMEM176A, TMEM204, TMEM235, TMEM248, TMEM269, TMEM273, TMEM278, TMEM38B, TMEM39A, TMEM45B, TMEM52, TMEM61, TMEM9B, TMF1, TMIE, TMPRSS11A, TMPRSS7, TMT1B, TNFAIP1, TNFRSF13C, TNFRSF1B, TNFSF11, TNIP1, TNRC18, TOLLIP, TOP1, TOP3A, TOPORS, TPM4, TRAPPC6B, TREM1, TRIB1, TRIM52, TRMT61A, TRPM5, TRPV3, TSGA10IP, TSPAN1, TSPAN14, TSPAN16, TSPAN31, TSPAN4, TSSC4, TTC12, TTC22, TTC34, TTC7B, TUBA3C, TUBB8, TUSC1, TVP23B, TXNRD3, TYK2, TYRP1, TYW1, TZMP1, UBA2, UBAP1L, UBAP2L, UBL5, UBL7, UBN2, UBTF, UBXN6, UCP2, UIMC1, ULBP1, UMOD, UMODL1, UNC45B, UPF2, UQCRHL, USP20, USP33, UTF1, UVRAG, UXS1, VAPB, VASH1, VCP, VDAC1, VENTX, VILL, VIPR1, VMA12, VN1R3, VPREB3, VPS16, VPS26A, VPS37C, VPS4A, VTN, WASHC4, WDR53, WDR7, WDR97, WNT5B, WSB2, WSCD2, WWP1, XAB2, XAF1, XCR1, XPO4, XRCC2, YDJC, YIF1A, YIPF1, YKT6, YTHDF1, YWHAZ, ZBTB24, ZBTB37, ZBTB43, ZC3H3, ZDHHC22, ZFP69, ZGPAT, ZGRF1, ZIC2, ZMYM4, ZMYND12, ZMYND15, ZNF135, ZNF136, ZNF17, ZNF195, ZNF226, ZNF229, ZNF260, ZNF274, ZNF28, ZNF286A, ZNF30, ZNF347, ZNF382, ZNF398, ZNF415, ZNF425, ZNF428, ZNF439, ZNF442, ZNF468, ZNF485, ZNF488, ZNF497, ZNF548, ZNF554, ZNF564, ZNF576, ZNF577, ZNF578, ZNF600, ZNF620, ZNF625, ZNF662, ZNF672, ZNF701, ZNF713, ZNF716, ZNF735, ZNF736, ZNF765, ZNF773, ZNF814, ZNF835, ZNF852, ZNHIT2, ZNRD2, ZP1, ZW10, ZZZ3
Column: 13148_2021_1167_MOESM2_ESM.xlsx-MCF7-MCF7_3D
Caption: HiSIF [39] to identify significant interaction fragments (SIFs) for the Hi-C data in both **2**  Additional file 2. Supplemental excel file for listing common and unique loop genes in MCF7_2D, MCF7_3D, MCF7TR_2D and MCF7TR_3D

Genes (2487): A4GALT, AACS, AATF, ABCA1, ABCC4, ABCF3, ABCG4, ABHD14A, ABHD14B, ABHD16B, ABR, ABT1, ABTB1, ACAA1, ACADL, ACBD4, ACLY, ACO1, ACO2, ACOD1, ACOT7, ACSL3, ACTL10, ACTL9, ACTR5, ADAM11, ADAM29, ADAM9, ADAMTS10, ADAMTS13, ADAMTS14, ADAMTS15, ADAMTS5, ADCK2, ADGRB2, ADGRE2, ADGRG1, ADGRL4, ADH1B, ADHFE1, ADIG, ADIPOQ, ADIRF, ADK, ADM2, ADNP2, ADO, ADPRS, ADRA2A, ADRB1, ADRM1, AEBP2, AFDN, AFG2A, AFG3L2, AFM, AGA, AGAP5, AGMAT, AGO3, AHRR, AIDA, AIPL1, AJAP1, AK2, AK6, AKAP8L, AKAP9, AKNA, AKR1D1, AKR7L, ALDH18A1, ALDH1B1, ALOX12B, ALPL, ALPP, AMBN, AMBP, AMOTL1, AMPD1, AMY2B, AMZ1, ANAPC1, ANGEL2, ANKLE2, ANKRD12, ANKRD13B, ANKRD2, ANKRD22, ANKRD30B, ANKRD50, ANO10, ANO5, ANXA7, AP1B1, AP1G1, AP1M1, AP2S1, AP3M1, AP3M2, APBA3, APBB2, APMAP, APOA1, APOA2, APOA5, APOBEC1, APOBEC2, APOBEC3C, APOL4, APOLD1, APTX, AQP1, AQP7, ARF1, ARF5, ARFGAP3, ARHGAP11B, ARHGAP18, ARHGAP21, ARHGAP27, ARHGAP35, ARHGAP40, ARHGEF1, ARHGEF10, ARHGEF16, ARHGEF18, ARL16, ARL2BP, ARL4A, ARLN, ARMC9, ARPC5L, ARRDC2, ARRDC5, ART1, ASAH2, ASB17, ASB5, ASCL3, ASIC1, ASPG, ASPH, ASPHD1, ASS1, ATAD5, ATE1, ATF6B, ATF7IP, ATG16L2, ATG4C, ATMIN, ATOH1, ATP1A4, ATP23, ATP4A, ATP5ME, ATP5MF, ATP5MGL, ATP6V0A2, ATP6V1B1, ATP6V1H, ATRIP, ATXN2, ATXN7L3B, AUNIP, AVPI1, AZIN2, B3GNT8, B3GNT9, BAG5, BAHD1, BAMBI, BARX1, BARX2, BASP1, BBS2, BBS5, BCAS1, BCL11B, BCL2A1, BCLAF1, BECN2, BEST2, BET1L, BICC1, BICD1, BICRA, BIN1, BIRC2, BIRC7, BIVM-ERCC5, BLOC1S3, BLOC1S4, BLTP3A, BMF, BMP2K, BMP5, BMP8B, BNC2, BNIP1, BORCS7, BPHL, BRD2, BRD4, BRD7, BRD8, BRDT, BST2, BTBD16, BTBD19, BTBD8, BTG4, BTN3A3, BTNL2, C10orf67, C10orf90, C11orf16, C11orf87, C12orf57, C12orf76, C16orf54, C16orf90, C17orf75, C18orf32, C18orf54, C1QA, C1QB, C1QC, C1QTNF2, C1QTNF5, C1QTNF8, C1RL, C1orf35, C1orf50, C1orf56, C1orf74, C20orf202, C21orf58, C21orf91, C22orf23, C2CD4A, C2CD4C, C2orf68, C2orf69, C3orf18, C3orf62, C5orf22, C6orf52, C7orf25, C8B, C8orf33, C9orf50, CA14, CA4, CA6, CA7, CABP7, CACFD1, CACNA1D, CACNA1H, CACNG8, CALHM2, CALML5, CAMK2D, CAMP, CAPS, CAPZA1, CARD18, CARF, CARM1, CARMIL2, CARNMT1, CASKIN2, CASP1, CASP5, CASP8AP2, CASZ1, CATSPERE, CAVIN3, CBL, CBLN3, CBX2, CCBE1, CCDC102B, CCDC112, CCDC12, CCDC134, CCDC142, CCDC148, CCDC15, CCDC158, CCDC17, CCDC18, CCDC185, CCDC27, CCDC51, CCDC61, CCDC63, CCDC66, CCDC8, CCDC97, CCIN, CCKAR, CCL13, CCL17, CCL19, CCL21, CCL8, CCNC, CCNH, CCNL2, CCNP, CCR10, CCRL2, CCT6B, CCZ1, CD164, CD209, CD226, CD274, CD74, CD8A, CDAN1, CDC123, CDC14A, CDC14C, CDC25A, CDC25C, CDC37, CDC37L1, CDC42, CDC42EP1, CDC42EP2, CDC50A, CDC7, CDCP2, CDH11, CDH20, CDH24, CDH8, CDHR1, CDIPT, CDK5R1, CDK7, CDKL2, CDKN2D, CDO1, CDPF1, CDRT15, CDRT15L2, CEACAM20, CEBPD, CELSR2, CEP104, CEP164, CEP170B, CEP290, CEP43, CEP68, CEP85, CERS1, CERS5, CES3, CES5A, CETN3, CFAP157, CFAP20, CFAP206, CFAP251, CFAP298-TCP10L, CFAP43, CFAP46, CFAP74, CGAS, CH25H, CHCHD2, CHD5, CHEK1, CHERP, CHID1, CHMP1B, CHORDC1, CHP1, CHRNB1, CHRNG, CHTOP, CHURC1, CILP2, CLCN3, CLEC4A, CLEC4E, CLK1, CLMP, CLN5, CLN6, CLNS1A, CLPS, CLRN3, CLUH, CLUL1, CLYBL, CMAS, CMPK1, CMTM3, CMTM6, CNBP, CNDP1, CNGA4, CNKSR1, CNN2, CNNM2, CNOT1, CNOT11, CNOT7, CNPY3, CNRIP1, CNTD1, CNTNAP1, COA3, COG2, COL4A1, COL4A2, COL8A2, COLGALT1, COMT, COPRS, COPS2, COQ7, CORO2B, CORO7, CORO7-PAM16, COX15, COX19, COX4I2, COX6A2, COX7B2, COX8A, CPAMD8, CPLX1, CPLX4, CPSF1, CPT1A, CPT2, CRCP, CRCT1, CRLF3, CRY1, CRYGC, CSDC2, CSF3R, CSMD1, CSMD3, CSNK1D, CSNK1G1, CSNK2A1, CSRP3, CSTL1, CTBP1, CTBP2, CTR9, CTSB, CTSD, CTSH, CTXN1, CUL3, CUL4A, CUL5, CWF19L1, CXCL16, CXCL9, CYB5R3, CYC1, CYP2C8, CYP2C9, CYP2D7, CYP2W1, CYP4A22, CYP4F22, CYP4F8, CYP8B1, CYTH2, CZIB, D2HGDH, DAB1, DAG1, DAW1, DBP, DCAF10, DCAF11, DCAF15, DCC, DCDC2C, DCLK1, DCPS, DCTN1, DDX11, DDX39A, DDX60, DEDD2, DEFA4, DEFA5, DEFB121, DEFB127, DEFB129, DEFB131B, DEFB134, DEFB136, DEGS1, DELE1, DEMA1, DEPDC1, DEPP1, DFFA, DFFB, DHFR, DHRS11, DHRS3, DHX30, DHX37, DIMT1, DIS3L2, DISC1, DISP1, DKKL1, DLX4, DMAC2, DMBT1, DMC1, DMTF1, DNA2, DNAAF9, DNAH11, DNAH6, DNAH7, DNAI1, DNAI2, DNAJB1, DNAJB14, DNAJB9, DNAJC5B, DNAJC7, DNHD1, DNM2, DNMT1, DOC2A, DOK7, DPAGT1, DPF1, DPH6, DPYSL4, DR1, DRC12, DRC9, DRD2, DROSHA, DSN1, DTD1, DTWD2, DTX4, DTYMK, DUSP12, DUSP26, DUSP4, DUSP7, DYM, DYNAP, DYNC2H1, DYNLRB1, DYNLT4, DZIP1L, E2F1, E2F2, EBF3, ECHDC2, ECHS1, ECI1, EEF1G, EFCAB14, EFNB3, EID2, EID2B, EIF1, EIF2AK4, EIF3D, EIF3F, EIF3J, EIF4E2, EIF4G1, EIF4G2, EIF5AL1, ELAVL3, ELFN2, ELN, ELP6, EMC7, EME2, EMG1, EML6, EMP3, ENC1, ENO1, ENO2, ENOPH1, ENPP6, ENTHD1, ENTPD8, EPCIP, EPG5, EPHA4, EPHB4, ERC2, EREG, ERGIC2, ERICH1, ERICH4, ERLIN2, ERV3-1, ESAM, ESPNL, ETV2, ETV4, EVA1B, EVI2B, EVPL, EXD1, EXOC3L4, EXOC6, EXOG, EXOSC3, EXOSC6, EXOSC7, EXOSC9, EXTL1, EXTL2, EZH2, F11R, F2RL1, FAAP20, FABP9, FADD, FAHD2B, FAM110A, FAM111A, FAM111B, FAM133B, FAM135B, FAM193B, FAM219A, FAM219B, FAM24A, FAM3D, FAM81A, FAM8A1, FAN1, FANCL, FARP1, FASTKD3, FASTKD5, FAT4, FAXC, FBLIM1, FBN3, FBRSL1, FBXL20, FBXL3, FBXL5, FBXL8, FBXO10, FBXO17, FBXO38, FBXO47, FBXO5, FCGR3A, FCGR3B, FCHO2, FCHSD1, FCRL2, FCRLB, FCSK, FDX2, FGD2, FGF7, FGFBP1, FGFR4, FGL1, FHAD1, FHIP1B, FHIP2A, FKBP1A, FKBP6, FKBPL, FKRP, FLYWCH2, FN3K, FNDC10, FNDC11, FNDC8, FNIP1, FNTA, FOXA3, FOXD3, FOXE3, FOXF2, FOXN1, FOXQ1, FOXRED1, FPGT-TNNI3K, FRAT1, FRAT2, FRMD5, FRMPD2, FRRS1, FSCN3, FSD1L, FSTL1, FSTL3, FSTL5, FTO, FUCA1, FUT6, FXYD3, FYRD1, FZD10, FZD2, FZD8, GABBR1, GABRA2, GABRA5, GABRA6, GABRB1, GABRD, GABRG1, GAL3ST2, GAL3ST3, GAL3ST4, GAR1, GARIN1B, GART, GAS2L2, GAS6, GATA2, GATA3, GBGT1, GBX2, GCC1, GCFC2, GCHFR, GDAP2, GEMIN7, GEN1, GFAP, GFY, GGA3, GGACT, GGCX, GGH, GH1, GH2, GIMAP2, GIMAP5, GIMD1, GIT1, GJA10, GJE1, GLB1L2, GLDC, GLI2, GLIPR2, GLMN, GLTP, GLUD1, GMEB1, GMNN, GMPPA, GMPS, GNAI2, GNG10, GNG5, GNL1, GNMT, GNPNAT1, GOLGA3, GOLGA7, GOLGA8J, GOLPH3L, GOSR1, GPAM, GPCPD1, GPHRB, GPM6A, GPR108, GPR142, GPR146, GPR157, GPR15LG, GPR161, GPR162, GPR179, GPR3, GPR75-ASB3, GPR83, GPRC6A, GPS1, GRAP2, GRB7, GRK5, GRTP1, GRWD1, GSDMA, GSDMD, GSK3A, GSPT1, GTF2B, GTF2F1, GTF2H3, GTF3C5, GTPBP1, GTSF1L, GUCA2A, GUCY2D, GYPE, H1-4, H1-5, H1-8, H2AC20, H2AC8, H2AX, H2AZ1, H2BC12L, H2BC15, H2BC5, H3-4, H3C11, H3C6, H4C11, H4C12, H4C13, H4C8, HABP2, HABP4, HACL2, HAS1, HAVCR1, HAVCR2, HBA1, HBA2, HBG1, HBG2, HCAR3, HDHD2, HDLBP, HEATR9, HELT, HELZ2, HERPUD2, HES4, HESX1, HEXB, HEXIM1, HGS, HHAT, HHATL, HIBCH, HIKESHI, HLA-A, HLA-C, HLA-DQA2, HLA-E, HLCS, HLX, HMCN1, HMGA1, HMGB2, HMGCL, HMGCR, HMOX2, HNF1A, HNRNPDL, HNRNPF, HNRNPK, HNRNPU, HOATZ, HOXB5, HOXB6, HOXC5, HOXC6, HOXC8, HOXC9, HOXD1, HOXD10, HOXD11, HOXD12, HP, HPCA, HPCAL4, HPS5, HPSE2, HRCT1, HSBP1L1, HSD17B11, HSDL2, HSF4, HSPA13, HSPA4, HSPA4L, HSPG2, HTN1, HUS1, HYCC1, HYPK, IARS1, IBA57, ICE2, ID3, ID4, IDE, IDO1, IFI35, IFIT5, IFITM1, IFITM2, IFNA10, IFNA14, IFNA21, IFNA5, IFNA7, IFNA8, IFNLR1, IFT38, IFT46, IFT54, IFT70A, IFT80, IFT81, IGF2R, IGFL4, IGLON5, IGSF9B, IL15RA, IL17RA, IL17RD, IL1R2, IL20, IL23R, IL27, IL2RB, IL31, IMPA2, IMPDH1, INAFM1, INF2, ING3, ING5, INHA, INHBE, INPP5A, INPP5E, INSIG1, INSL3, INSL4, INSR, INTS15, INTS4, IP6K3, IPO11, IQCF5, IQCJ, IQCK, IRAK1BP1, IRF2, IRF6, IRGQ, IRS2, IRX2, IRX4, IRX5, ISLR2, ITCH, ITFG1, ITGA2B, ITGA3, ITGB8, ITIH2, ITPKB, JAKMIP1, JHY, JMJD1C, JMJD4, KANK1, KANSL1, KAT6B, KATNB1, KAZALD1, KBTBD8, KCNA5, KCNAB2, KCNH2, KCNIP3, KCNJ10, KCNJ13, KCNJ14, KCNK16, KCNK4, KCNN1, KCNQ4, KCNRG, KCNT1, KCNV2, KCTD17, KCTD5, KDELR3, KDM1B, KDM2B, KDM4D, KDSR, KHNYN, KIAA2013, KIF11, KIF12, KIF17, KIF1B, KIF20A, KIF23, KIF2C, KIF5C, KIFC3, KIR2DL4, KIR3DL1, KIRREL3, KIT, KLC3, KLF18, KLHDC3, KLHDC9, KLHL1, KLHL11, KLHL21, KLHL40, KLHL9, KLRC2, KLRC3, KLRC4, KNL1, KNTC1, KPNA4, KPNA6, KPNB1, KRABD5, KRAS, KREMEN2, KRI1, KRT10, KRT12, KRT13, KRT19, KRT25, KRT28, KRT33A, KRT37, KRT38, KRT84, KRTAP1-1, KRTAP1-3, KRTAP1-4, KRTAP19-1, KRTAP19-2, KRTAP19-6, KRTAP21-3, KRTAP5-4, L1TD1, LANCL2, LARP1B, LARP7, LBP, LCN9, LCTL, LDHAL6B, LDLRAP1, LEFTY2, LEUTX, LGALS1, LGALS12, LGALS7, LHX1, LHX9, LIF, LILRA4, LILRA5, LILRB1, LIN28A, LIN7C, LINGO2, LIPA, LIPE, LIPF, LIPJ, LITAF, LKAAEAR1, LMAN1, LMBRD1, LMF1, LMLN, LMNA, LMO4, LMOD3, LOC391322, LOXL4, LRCOL1, LRIT1, LRP2BP, LRRC18, LRRC23, LRRC27, LRRC3, LRRC38, LRRC39, LRRC40, LRRC41, LRRC42, LRRC43, LRRC47, LRRC74B, LRRC75B, LRRC8C, LRRTM3, LSM10, LSM5, LSMEM1, LSS, LTBP4, LTN1, LYZL1, LZIC, MAB21L4, MACROH2A2, MAD1L1, MAD2L1, MAF1, MAGI1, MAK16, MANBA, MANBAL, MANEAL, MAP1A, MAP1S, MAP3K4, MAP3K5, MAP3K8, MAP4K5, MAP7D1, MAPK13, MAPK8IP3, MARF1, MAT2B, MATK, MATN4, MAX, MB, MBD3, MBOAT7, MBP, MC4R, MCF2L, MCHR2, MCL1, MCM10, MCM5, MCRIP2, MDN1, MEA1, MED17, MED19, MED22, MED4, MED6, MEF2D, MEGF6, MELK, MEP1B, METTL14, METTL26, METTL4, MEX3A, MEX3C, MEX3D, MFF, MFSD2A, MGA, MGAT2, MGAT3, MGAT4C, MGAT5, MIA3, MIB1, MICU1, MIEN1, MIER1, MIGA2, MIOX, MIPEP, MISP3, MIXL1, MKRN3, MLC1, MLEC, MLF1, MLXIP, MMP1, MMP10, MMP12, MMP15, MMP26, MMP28, MMRN2, MMS19, MORN4, MOV10L1, MPC1, MPPED1, MPST, MRE11, MRFAP1L1, MRGPRX2, MRO, MROH1, MROH7, MRPL12, MRPL15, MRPL18, MRPL45, MRPL54, MRPL55, MRPS15, MRPS17, MRPS18B, MRPS26, MRPS27, MRPS34, MRPS35, MRPS7, MS4A18, MSC, MSH2, MSH4, MSMO1, MSRB2, MT1G, MT1H, MT4, MTAP, MTARC1, MTCH1, MTFR1L, MTHFD2L, MTMR2, MTNR1B, MTPAP, MTRES1, MTRF1L, MTRR, MUC15, MUC5B, MUCL1, MUL1, MVB12A, MYBBP1A, MYCBP2, MYH10, MYL5, MYLK, MYLK4, MYO18B, MYO1C, MYO1D, MYO3A, MYO7A, MYORG, MZT2B, N4BP3, NAA11, NAA25, NACA2, NAE1, NAIF1, NALCN, NANOGP8, NAPA, NAPRT, NASP, NBEAL2, NBPF3, NCAPD3, NCBP3, NCOA4, NCOA6, NCOR1, NDC80, NDRG3, NDST2, NDUFA11, NDUFA13, NDUFB2, NDUFB6, NDUFB8, NDUFS4, NDUFS5, NDUFV2, NECAB3, NECTIN1, NECTIN2, NECTIN4, NEIL1, NEIL3, NEK2, NEK3, NEK6, NELL1, NENF, NETO1, NETO2, NEUROG3, NFAM1, NFATC1, NFATC3, NFIL3, NFIX, NFKBID, NFYC, NHP2, NIBAN2, NIPA1, NIPAL3, NIPSNAP3B, NKIRAS1, NKIRAS2, NKX2-2, NKX3-1, NKX3-2, NLE1, NLRP2, NLRP3, NLRP6, NLRX1, NME3, NME8, NMNAT1, NMRAL1, NMUR1, NNMT, NOL12, NOM1, NOS1, NOSIP, NOTCH1, NOVA2, NPAP1, NPAS1, NPBWR1, NPEPPS, NPHP1, NPHP4, NPRL3, NPTXR, NR2F1, NR2F2, NR2F6, NR5A1, NRAP, NRG3, NRL, NSFL1C, NSMCE4A, NTAN1, NUCLEOLIN, NUDT2, NUDT5, NUDT6, NUF2, NUFIP2, NUMBL, NUP160, NUP210L, NUP98, NUPR1, NVL, OBSCN, OBSL1, OCM2, ODAD1, OGA, OGDHL, OLFM3, OLFML1, OLIG2, OMG, ONECUT1, ONECUT2, OPN4, OPRD1, OPRL1, OPRPN, OR10A4, OR10A5, OR10A7, OR10G4, OR10G8, OR10G9, OR10J5, OR10K2, OR10P1, OR10S1, OR10W1, OR10X1, OR11L1, OR13A1, OR13C5, OR1A1, OR1A2, OR1E1, OR1L8, OR1M1, OR2A5, OR2AE1, OR2B11, OR2C3, OR2J1, OR2L2, OR2T8, OR4C5, OR4D11, OR4D6, OR4D9, OR4F15, OR4P4, OR4Q2, OR4S2, OR4X2, OR51F1, OR51L1, OR52A5, OR52B2, OR52B4, OR52D1, OR52E2, OR52I2, OR52K1, OR52N5, OR56B4, OR5A1, OR5A2, OR5AP2, OR5B2, OR5B21, OR5B3, OR5D18, OR5F1, OR5H14, OR5K1, OR5K4, OR5L2, OR5M11, OR5M3, OR5M9, OR5T2, OR6B2, OR6B3, OR6C2, OR6C68, OR6C75, OR6C76, OR6K6, OR6M1, OR6P1, OR7A10, OR7E24, OR8B12, OR8B3, OR8B8, OR8D1, OR8J1, OR8K1, OR8U8, OR9G4, OR9I1, OR9Q2, ORC6, OSBPL5, OSM, OTUD3, OTUD6B, OTUD7A, P2RX2, P2RX3, P3H1, P3H3, P3H4, P4HA1, P4HTM, PABPC4L, PADI1, PADI3, PAFAH1B3, PAFAH2, PAICS, PAK1IP1, PAM16, PANX2, PANX3, PAOX, PAPOLB, PAQR3, PAQR4, PAQR7, PARD6B, PARK7, PARVG, PASK, PATE1, PCBD2, PCBP4, PCCA, PCDH15, PCDH17, PCDH7, PCDH9, PCDHA10, PCDHA11, PCDHB10, PCDHB5, PCDHB6, PCID2, PCK2, PCLAF, PCLO, PCNT, PCP2, PCSK9, PDCD1LG2, PDCD6, PDCL, PDE12, PDE4B, PDE6C, PDGFB, PDHB, PDLIM1, PDXDC1, PDXP, PDZK1IP1, PEPD, PER1, PER2, PET100, PEX14, PGAP2, PGGHG, PHB2, PHF13, PHF21B, PHF5A, PHKG1, PHLDB1, PHLPP1, PHTF1, PI4K2A, PI4KB, PIAS3, PIERCE1, PIEZO1, PIGT, PIK3C3, PIK3R2, PIKFYVE, PILRA, PIMREG, PIP4K2A, PITPNA, PITPNM3, PIWIL4, PKD1L2, PKN1, PKP3, PKP4, PLA2G2A, PLA2G2E, PLA2G6, PLAA, PLAUR, PLCD1, PLCD3, PLCE1, PLEK, PLGRKT, PLIN2, PLIN3, PLK3, PLOD1, PLPBP, PLPP6, PLPP7, PLS1, PLXNA2, PLXNB1, PLXNB2, PMPCB, PNLIP, PNLIPRP2, PNPLA6, PNRC2, POC1A, POFUT3, POGK, POLB, POLDIP3, POLN, POLR1E, POLR2A, POLR2M, POLR3E, POLR3K, POMK, POMT1, POU2AF2, POU3F1, POU4F1, POU5F1, PPDPF, PPEF2, PPID, PPIE, PPIL6, PPM1M, PPP1R10, PPP1R12C, PPP1R14D, PPP1R16B, PPP1R26, PPP1R7, PPP3CB, PPP3R1, PPP6C, PRAC1, PRAC2, PRAMEF11, PRDM10, PRDM11, PRG2, PRODH2, PROP1, PROSER1, PRP4K, PRPF31, PRPSAP1, PRR12, PRRG2, PRSS21, PRSS48, PSEN2, PSG1, PSG5, PSG6, PSMB7, PSMB8, PSMB9, PSMC1, PSMC4, PSMD11, PSMD14, PSME3, PTAFR, PTCD2, PTCH2, PTER, PTGDS, PTGFR, PTH2, PTMA, PTP4A3, PTPN6, PTPRA, PTPRH, PTPRS, PTRH1, PTS, PUS10, PVALEF, PWP1, PYCR2, PYHIN1, PYROXD2, QKI, QRICH1, R3HCC1, R3HDM2, RAB11FIP2, RAB17, RAB18, RAB19, RAB26, RAB36, RAB3A, RAB6D, RABEPK, RABGAP1, RAD17, RAD51C, RAD51D, RAD52, RAD54L, RALGAPB, RALYL, RAN, RANBP6, RANGRF, RAP1GAP, RARRES1, RASA3, RASGEF1A, RASGRP2, RASGRP4, RASSF2, RAX, RAX2, RB1, RBBP4, RBFOX3, RBM23, RBM34, RBM4, RBM5, RBPJL, RBSN, RBX1, RC3H2, RCC2, RCL1, RCN2, RCOR1, RD3, RDH16, RDX, REP15, RER1, REXO2, REXO4, RFNG, RFTN2, RGL1, RGS19, RGS7BP, RHBDL3, RHNO1, RIBC2, RIC3, RILPL1, RIOX1, RIPPLY3, RLIG1, RMDN3, RMI1, RNASE10, RNASE9, RNASEH2B, RND2, RND3, RNF13, RNF149, RNF151, RNF152, RNF207, RNF26, RNFT2, RNH1, RNLS, RNPS1, ROBO3, ROBO4, ROR2, RORA, RORB, RP1, RP9, RPAP2, RPGRIP1L, RPH3AL, RPL15, RPL18A, RPL22, RPL23, RPL24, RPL27, RPL35A, RPL36AL, RPL5, RPL7A, RPRD1A, RPS10, RPS19, RPS2, RPS20, RPS24, RPS6KA1, RPS8, RPSA, RRAS, RRP36, RRP8, RSPH14, RSPO1, RSPO4, RSRC2, RSU1, RTF2, RTKN, RTN4R, RTTN, RUNX1T1, RYR1, S100A1, S100A13, S100A8, S1PR3, SACK1D, SACM1L, SAMD11, SAMM50, SAR1A, SARNP, SCAF1, SCAF11, SCARF2, SCIMP, SCMH1, SCN3A, SCRG1, SCRN1, SDE2, SDF2, SDHAF1, SDHB, SDR39U1, SDS, SDSL, SEC16B, SEC23IP, SELENBP1, SELENOH, SELENOK, SELENON, SEMG1, SENP2, SENP7, SEPTIN5, SEPTIN8, SEPTIN9, SERINC4, SERPINB10, SERPINB13, SERPINE1, SERPINE2, SERPINF1, SETBP1, SETD2, SF3B2, SFMBT1, SFT2D1, SFTPA2, SFTPD, SFXN2, SFXN4, SGK1, SGMS1, SGSM3, SH2B2, SH2B3, SH3BP5L, SH3GLB1, SH3GLB2, SH3TC1, SHANK3, SHARPIN, SHCBP1, SHH, SHISA9, SHISAL1, SHKBP1, SHLD2, SHOC1, SHTN1, SIDT2, SIGLEC1, SIGLEC6, SIK2, SIKE1, SIRPA, SLC13A5, SLC15A2, SLC15A5, SLC16A13, SLC16A3, SLC17A7, SLC18A2, SLC18B1, SLC22A1, SLC22A13, SLC24A2, SLC25A17, SLC25A25, SLC25A33, SLC2A3, SLC30A2, SLC34A2, SLC35B3, SLC35D1, SLC35F5, SLC36A1, SLC36A4, SLC37A3, SLC38A10, SLC39A11, SLC39A3, SLC43A1, SLC43A3, SLC44A3, SLC45A2, SLC47A1, SLC4A11, SLC52A1, SLC52A3, SLC5A12, SLC5A5, SLC5A7, SLC5A9, SLC66A2, SLC6A11, SLC6A7, SLC7A2, SLC7A4, SLC7A6, SLC7A8, SLC7A9, SLC8A2, SLC9A3, SLC9A5, SLC9B2, SLCO1B3, SLFN11, SLFNL1, SLIT2, SLK, SMAD7, SMARCE1, SMC1B, SMC4, SMC5, SMCP, SMIM1, SMIM22, SMIM3, SMIM31, SMIM7, SMOX, SMPD2, SMPD4, SMTNL2, SMU1, SMYD2, SNAP23, SNAPC2, SNAPC3, SNCA, SNORC, SNRPD1, SNRPN, SNTA1, SNU13, SNX19, SNX9, SOCS7, SOHLH1, SON, SORD, SORL1, SOX8, SP3, SP9, SPAAR, SPAG17, SPAG4, SPATA1, SPATA12, SPATA31E1, SPATA6L, SPECC1L, SPEF2, SPEG, SPINK4, SPINK9, SPINT1, SPMAP2, SPMIP3, SPPL2C, SPRING1, SPRR2G, SPRY2, SPZ1, SRD5A3, SRGAP3, SRL, SRMS, SRP14, SRP68, SRP9, SRPRA, SRR, SRRM2, SRRM4, SRSF10, SRSF11, SRSF6, SSRP1, SSTR2, SSTR3, ST3GAL6, ST8SIA1, STAB1, STAC2, STARD6, STARD9, STAT5A, STAU2, STH, STIM1, STING1, STK16, STK24, STK32C, STK40, STRA8, STRAP, STRN4, STX12, STX2, STX7, STXBP1, STXBP2, STXBP5, SULT1A1, SULT1A2, SULT1C4, SUN1, SUN2, SUPT20H, SURF1, SURF2, SUSD3, SUV39H2, SV2C, SVEP1, SYCE1, SYK, SYMPK, SYNE4, SYNGR4, SYT14, SYT15, SYT4, SYT9, SYTL1, TAAR9, TAC3, TACR2, TAF12, TAF13, TAF1A, TAF4, TAFA5, TAGAP, TAP1, TAPBP, TARBP1, TAS1R2, TAS2R46, TASOR, TBC1D13, TBC1D22A, TBC1D26, TBC1D32, TBCD, TBCE, TBCEL, TBL3, TCEA3, TCERG1L, TCF3, TCP1, TCTN2, TDRD12, TEAD2, TEAD4, TECR, TEKT2, TERB2, TESC, TESK1, TEX14, TEX44, TEX55, TFAM, TFB2M, TFPI, TFPT, TGFBR1, TGFBR3L, TGIF2, TGIF2-RAB5IF, TGM6, THAP3, THAP5, THG1L, TIAL1, TICAM2, TIGAR, TIGD4, TIMCC, TINAGL1, TIPIN, TJP2, TLCD2, TLCD3A, TLCD4, TLR5, TLX3, TM2D2, TM9SF3, TMA16, TMA7, TMC1, TMC7, TMED5, TMEM101, TMEM106A, TMEM121B, TMEM126B, TMEM141, TMEM143, TMEM145, TMEM14C, TMEM158, TMEM181, TMEM184A, TMEM196, TMEM219, TMEM222, TMEM240, TMEM242, TMEM250, TMEM254, TMEM259, TMEM39B, TMEM42, TMEM51, TMEM54, TMEM61, TMEM74B, TMEM86A, TMEM87B, TMEM9B, TMPRSS7, TMTC3, TMTC4, TMUB2, TMX2, TMX3, TNFRSF13C, TNFRSF9, TNFSF13B, TNPO2, TNS3, TOB2, TOLLIP, TOMM20, TOMM20L, TOMM40L, TOMM5, TOP1MT, TOP2A, TOPAZ1, TPD52L2, TPGS1, TPMT, TPP2, TPRG1L, TPRKB, TPSD1, TRADD, TRAF7, TRAIP, TRAPPC14, TRAPPC2B, TRAPPC2L, TRAPPC3, TRAPPC3L, TRAPPC6A, TRDMT1, TRH, TRIB1, TRIM16, TRIM17, TRIM2, TRIM22, TRIM29, TRIM35, TRIM43, TRIM43B, TRIM5, TRIM50, TRIM66, TRIM71, TRIP10, TRIP4, TRIT1, TRMT10B, TRMT61A, TRNAU1AP, TRNT1, TRPM1, TRPV1, TSEN34, TSHZ3, TSPAN15, TSPAN18, TSPAN8, TSSC4, TSSK6, TST, TTC16, TTC31, TTC36, TTC9B, TUB, TUBA3C, TUBA3D, TUBAL3, TUBB4A, TUBG2, TUBGCP4, TVP23B, TWF2, TXNL1, TXNL4A, TXNRD3, TYMS, TYROBP, UBA52, UBC, UBE2D1, UBE2E1, UBE2I, UBE2K, UBE2QL1, UBE2R2, UBE2U, UBE4A, UBIAD1, UBN2, UBOX5, UBTD1, UBXN11, UBXN2A, UBXN2B, UCHL3, UCMA, UCP1, UGDH, UGT1A10, UGT1A8, UGT2B17, UHRF1, ULBP3, ULK1, UNC13B, UNC45B, UPF1, UPF2, UPK1B, UQCC2, UQCR10, UQCRFS1, USP18, USP2, USP32, USP33, USP38, USP39, USP48, UTP14C, UTP25, VAMP2, VASH2, VASN, VAT1, VAV2, VDAC2, VDAC3, VEGFC, VILL, VMA12, VMAC, VPS13C, VPS13D, VPS25, VPS26B, VPS33A, VPS35, VPS35L, VPS37A, VPS41, VPS4A, VPS50, VPS53, VPS8, VSIG10, VSIG2, VSTM2L, WBP2NL, WDR6, WDR81, WDR91, WDR97, WEE1, WFDC6, WFIKKN1, WNK4, WNT16, WNT4, WNT5A, WNT6, WNT8A, WTAP, XAB2, XKR3, XPNPEP3, YES1, YJEFN3, YJU2, YTHDC2, YWHAE, YWHAG, ZAN, ZBED5, ZBTB18, ZBTB22, ZBTB39, ZBTB40, ZBTB7A, ZBTB7B, ZBTB8B, ZC3H11D, ZC3H12A, ZC3H15, ZC3H7B, ZCCHC24, ZDHHC12, ZDHHC14, ZDHHC21, ZDHHC3, ZDHHC4, ZER1, ZFAND4, ZFP14, ZFP3, ZFP69B, ZFPM1, ZFYVE9, ZGRF1, ZIC5, ZMAT5, ZMPSTE24, ZMYND12, ZMYND15, ZNF10, ZNF117, ZNF121, ZNF14, ZNF140, ZNF143, ZNF155, ZNF160, ZNF169, ZNF174, ZNF175, ZNF180, ZNF181, ZNF195, ZNF207, ZNF208, ZNF214, ZNF221, ZNF225, ZNF226, ZNF256, ZNF260, ZNF263, ZNF266, ZNF267, ZNF273, ZNF286A, ZNF296, ZNF331, ZNF33A, ZNF35, ZNF354B, ZNF358, ZNF362, ZNF367, ZNF410, ZNF415, ZNF418, ZNF423, ZNF426, ZNF433, ZNF469, ZNF488, ZNF503, ZNF526, ZNF529, ZNF532, ZNF543, ZNF546, ZNF548, ZNF554, ZNF555, ZNF559, ZNF559-ZNF177, ZNF562, ZNF564, ZNF566, ZNF576, ZNF585A, ZNF593, ZNF599, ZNF619, ZNF621, ZNF627, ZNF662, ZNF669, ZNF670, ZNF671, ZNF684, ZNF703, ZNF71, ZNF724, ZNF729, ZNF738, ZNF76, ZNF761, ZNF766, ZNF784, ZNF789, ZNF79, ZNF8, ZNF805, ZNF816-ZNF321P, ZNF829, ZNF83, ZNF830, ZNF831, ZNF841, ZNF845, ZNF875, ZNF880, ZNF891, ZNF93, ZNF98, ZNF99, ZNHIT3, ZNRF2, ZPBP2, ZRANB2, ZSCAN16, ZSCAN21, ZSCAN23, ZSCAN29, ZSCAN32, ZWINT
Column: 13148_2021_1167_MOESM2_ESM.xlsx-MCF7TR-MCF7TR_3D

Paper: PMC8447690 (part 2 of 2)
